Paper: PMC3175254
Source: Rummagene, which extracts columns of genes from supplementary tables. Genes are given as human symbols even where the study used another organism, and not in the table's order.

Column: v1.xml-Table_1-AlleleGroup_2
Genes (10): BBS9, C12orf57, C2, C3, C4A, C5, C6, C7, C9, PLAC8
